Paper: PMC6966835 (part 2 of 4)
Source: Rummagene, which extracts columns of genes from supplementary tables. Genes are given as human symbols even where the study used another organism, and not in the table's order.

Column: 40104_2019_412_MOESM9_ESM.xlsx-T0T1_HubScores_WGCNA-Unnamed_1
Caption: pyruvate dehydrogenase kinase 4 (PDK4), fatty acid transport protein 4 (SLC27A4), thiamine transporter 1 (SLC1**9**)  Additional file 9: Table S9. Scaled Kleinberg’s hub scores per gene for each WGCNA module significantly correlated with phenotypic traits in the AL-T0/AL-T1 and AL-T0/AL-T2 contrasts
Genes (1589): AASDHPPT ABCB10 ABCE1 ABHD17B ABHD18 ABI1 ABI2 ABRAXAS1 ACADL ACADM ACADSB ACAP2 ACBD3 ACBD5 ACSL3 ACSL4 ACSM5 ACSS3 ACTR2 ACTR3 ACTR6 ACVR2A ADAM10 ADAM9 ADAMTS20 ADAMTS5 ADD3 ADGRG6 ADGRL4 ADK ADNP2 ADSS2 AEBP2 AFF4 AFG1L AFG2A AFTPH AGFG1 AGL AGPAT5 AGPS AHCTF1 AHI1 AHR AIDA AIMP1 AK3 AK6 AKAP7 AKAP9 ALCAM ALDH1A1 ALG6 ALKBH8 ALMS1 AMMECR1 AMN1 ANGPT2 ANGPTL1 ANKIB1 ANKMY2 ANKRD12 ANKRD13C ANKRD17 ANKRD28 ANKRD42 ANKRD44 ANKRD50 ANLN ANO5 ANXA1 ANXA4 AOX1 AP1AR AP4E1 AP5M1 APAF1 APBB2 APLF APOOL APPL1 ARB2A ARFGEF1 ARFGEF2 ARFIP1 ARGLU1 ARHGAP12 ARHGAP29 ARHGAP6 ARID2 ARID4B ARL14EP ARL5A ARL5B ARL6 ARL6IP6 ARMC1 ARMC10 ARMC8 ARRDC4 ARSK ART4 ASB14 ASB7 ASCC3 ASF1A ASH1L ASPN ATAD1 ATAD2B ATF1 ATF2 ATF6 ATF7IP ATG14 ATG5 ATM ATOSA ATP11C ATP13A3 ATP1B4 ATP2B1 ATP6V0A2 ATP6V1C1 ATP7A ATP8A1 ATP8B1 ATR ATRX AZI2 B3GALNT1 B3GALNT2 BACH1 BAZ2B BBS7 BCAP29 BCCIP BDP1 BIRC3 BLOC1S6 BLTP1 BLTP3B BLZF1 BMPR1A BMPR1B BMPR2 BMS1 BNIP2 BOD1L1 BPNT2 BPTF BRCA1 BRCC3 BRD10 BRD7 BRIX1 BRMS1L BTAF1 BTBD1 BTBD3 BTBD8 BZW1 C17orf75 C18orf21 C1orf52 C21orf91 C2CD5 C3orf38 C5orf24 C9orf72 CAB39 CAB39L CACNA2D1 CACYBP CALCRL CALD1 CAMLG CAPN7 CAPRIN2 CAPZA1 CAPZA2 CARNMT1 CASD1 CASP3 CAST CAV2 CAVIN2 CAVIN4 CBLL1 CBR4 CCDC117 CCDC126 CCDC160 CCDC174 CCDC25 CCDC47 CCDC50 CCDC59 CCDC62 CCDC81 CCDC90B CCDC91 CCNC CCNG1 CCNG2 CCNH CCNJ CCNL1 CCNT2 CCNYL1 CCP110 CCPG1 CCSER2 CD302 CD36 CD80 CDADC1 CDC14A CDC27 CDC37L1 CDC40 CDC50A CDC5L CDC73 CDK19 CDK7 CDK8 CDKN3 CEBPG CEP120 CEP170 CEP19 CEP20 CEP295 CEP63 CEP68 CEP76 CEP85L CEP89 CEP95 CEP97 CERT1 CFAP36 CFAP418 CFAP97 CFL2 CFLAR CGGBP1 CGRRF1 CHAC2 CHD1 CHD9 CHIC1 CHM CHMP2B CHORDC1 CHUK CLCC1 CLIC4 CLINT1 CLIP1 CLK1 CLK4 CLMP CLOCK CLPX CMTR2 CMYA5 CNBP CNEP1R1 CNIH1 CNOT2 CNOT4 CNOT6 CNOT6L CNOT7 CNST COBLL1 COG6 COL14A1 COMMD10 COPS2 COQ10B COX11 CPAP CPEB3 CPEB4 CPED1 CPLANE1 CPM CPNE3 CPOX CPSF2 CRACD CREB1 CREBL2 CREBZF CRIM1 CRLS1 CRPPA CRYBG1 CRYBG3 CSGALNACT2 CSNK1G3 CSTF2 CSTF3 CTDSPL2 CTNNA3 CTTNBP2NL CUL2 CUL3 CUL4B CYLD CYP20A1 CYP51A1 CYSLTR2 CYYR1 DAAM1 DARS1 DCAF17 DCLK1 DCLRE1A DCP2 DCPH1 DDHD1 DDX18 DDX21 DDX46 DDX5 DDX50 DDX52 DDX55 DECR1 DENND4A DENND4C DENND5B DENND6A DENR DEPDC1B DGKE DHRS7 DHX29 DHX36 DIAPH2 DIPK1A DIPK2A DIS3 DLD DLG1 DMAC2L DMD DMTF1 DMXL1 DNAJB14 DNAJB4 DNAJC1 DNAJC10 DNAJC13 DNAJC25 DNAJC28 DNAJC3 DNAJC7 DNAL1 DNTTIP2 DOCK11 DPM1 DPP8 DPY19L1 DPY19L3 DR1 DRAM2 DSE DTWD1 DTWD2 DUSP11 DYNC1I2 DYNC1LI1 DYNC1LI2 DYNC2LI1 DYNLT3 EBAG9 EBF2 ECHDC1 ECM2 EDEM3 EEIG2 EFCAB7 EFR3A EHBP1 EIF1AX EIF2A EIF2AK2 EIF2S1 EIF2S2 EIF3A EIF3E EIF3J ELAC1 ELF2 ELK4 ELL2 ELP4 EMC2 EML4 ENAH ENPEP ENPP4 EPC1 EPC2 EPHA5 EPM2AIP1 EPS15 ERAP2 ERBIN ERGIC2 ERI1 ERLEC1 ERO1A ERP44 ETAA1 ETF1 ETFRF1 ETNK1 ETS1 EVI5 EXOC5 EXOC6 EXOSC7 EYA4 FAABTP FAM111A FAM114A1 FAM120A FAM135A FAM13B FAM13C FAM151B FAM177A1 FAM204A FAM3C FAM8A1 FAP FAR1 FAR2 FASTKD1 FBXL17 FBXL3 FBXO11 FBXO22 FBXO30 FBXO33 FBXO45 FBXO48 FBXW7 FCHO2 FEM1B FEM1C FER FERMT2 FGD6 FGFR1OP2 FHIP2A FHL5 FKBP3 FMR1 FNBP1L FNBP4 FNDC3A FNDC3B FNIP1 FOXN2 FPGT FRG1 FRMD4B FRYL FSD1L FUBP3 FUNDC1 FXR1 FYTTD1 FZD6 G2E3 GABPA GALNT1 GARRE1 GASK1B GCLM GFM2 GFPT1 GGNBP2 GGPS1 GHR GIN1 GINM1 GJC1 GLCCI1 GLMN GLS GMFB GMNN GNAI1 GNB4 GNL2 GNL3 GNPDA2 GNPNAT1 GOLIM4 GOLM2 GPATCH11 GPATCH2L GPBP1 GPCPD1 GPM6B GPN3 GPR137B GPR155 GPX8 GRSF1 GTF2A1 GTF2E2 GTF2F2 GTF2H1 GTF2H3 GTPBP10 GTPBP8 GUCY1A1 GUF1 GULP1 GXYLT1 HACD1 HACD2 HAT1 HAUS3 HAUS6 HBS1L HCFC2 HDAC2 HDGFL3 HDIP1 HEATR3 HEATR5B HECTD1 HECTD2 HERC4 HIBCH HIF1A HINT3 HIPK3 HLF HMGB2 HMGCS1 HNMT HNRNPA2B1 HNRNPA3 HNRNPDL HNRNPH1 HNRNPH3 HNRNPM HNRNPR HNRNPU HOMER1 HPS3 HRH4 HSD17B11 HSP90B1 HSPA13 HSPA4 HSPH1 HTATSF1 HYCC1 HYCC2 IBTK IDE IFI44 IFI44L IFIT5 IFT57 IGF2BP2 IKZF2 IKZF5 IL6ST IMPA1 INPP4B INPP5F INSIG2 INTS13 INTS2 INTS6 INTS6L IPMK IQCB1 IQGAP2 IREB2 ITCH ITFG1 ITGA2B ITGAV ITGB1 ITPR2 ITPRID2 ITSN2 IWS1 JAK2 KANSL1L KAT2B KATNA1 KATNBL1 KBTBD3 KBTBD8 KCTD4 KCTD9 KDM1B KDM7A KDSR KGD4 KIAA1143 KIF1B KIF21A KIF2A KIF5B KIFAP3 KIN KITLG KLF3 KLF9 KLHDC1 KLHL11 KLHL13 KLHL15 KLHL20 KLHL23 KLHL24 KLHL31 KLHL5 KLHL7 KLHL8 KLHL9 KMT2C KMT2E KMT5A KMT5B KPNA3 KPNA4 KPNB1 KRAS KRCC1 KRR1 KYAT3 L3MBTL3 LACTB LACTB2 LAMP2 LARP1B LARP4 LATS1 LCOR LEMD3 LEO1 LGR4 LIAS LIFR LIG4 LIN54 LINS1 LLPH LMAN1 LMBRD2 LNPEP LNPK LPAR1 LPGAT1 LRCH1 LRCH3 LRRC2 LRRC39 LRRC58 LRRC66 LRRFIP2 LRRK2 LSM14A LTN1 LUC7L3 LUZP1 LVRN LYSMD2 LYSMD3 LYST LZTFL1 MACO1 MAGI1 MAGI3 MAGOH MAGT1 MALT1 MAML2 MAN1A1 MAN1A2 MAN2A1 MAP3K1 MAP3K20 MAP3K7 MAP4K3 MAP4K5 MAPDA MAPK6 MAPK9 MARCHF5 MARCHF7 MATCAP2 MBIP MBLAC2 MBNL1 MBNL2 MBTD1 MCMBP MDFIC MDM2 MDM4 MECOM MED1 MED13 MED4 MEF2A MEF2C MEGF9 MEIOB MET METAP2 METTL14 METTL4 METTL5 METTL8 MEX3C MFN1 MFSD1 MFSD6 MGA MGME1 MIA3 MIB1 MIER1 MIER3 MINDY3 MINPP1 MITF MIX23 MLLT10 MLLT3 MMADHC MME MMUT MNAT1 MOB1A MOB1B MOB4 MOCS2 MORC3 MOSMO MOSPD1 MOSPD2 MPDZ MPHOSPH6 MPHOSPH8 MPP7 MRE11 MRPL35 MRPL47 MRPS18C MRPS28 MRPS31 MRS2 MSANTD2 MSANTD4 MSH2 MSH3 MSH6 MSMO1 MT-ATP6 MT-ATP8 MT-ND4 MT-ND4L MTAP MTDH MTERF1 MTERF2 MTERF3 MTF2 MTIF3 MTMR9 MTREX MTRF1 MTRF1L MTUS1 MTX2 MTX3 MYNN MYO1B MYO5A MYO9A MYOT MYSM1 MZT1 N4BP1 NAA15 NAA16 NAA25 NAA30 NAA50 NAB1 NABP1 NADK2 NAMPT NANS NAP1L1 NAPEPLD NARS1 NARS2 NBEA NCEH1 NCK1 NCKAP1 NDFIP2 NDUFA5 NDUFAF7 NEBL NECTIN3 NEDD1 NEDD4 NEK1 NEK7 NF1 NFE2L2 NFKBIZ NFYB NGLY1 NHLRC2 NIN NIP7 NIPBL NKAP NKTR NMD3 NME7 NMI NMT2 NOC3L NOL7 NOP58 NOPCHAP1 NOSTRIN NOVA1 NPAT NPHP1 NPM1 NPTN NR2C1 NR2F2 NR3C1 NRIP1 NRK NSA2 NSD3 NT5C3A NT5DC1 NTMT2 NUCKS1 NUCLEOLIN NUDCD1 NUDCD2 NUDT21 NUFIP1 NUFIP2 NUP107 NUP42 NUP54 NUS1 OBI1 OGT OLA1 OPA1 ORC2 ORC3 ORC4 ORMDL1 OSBPL11 OSBPL8 OSGEPL1 OSGIN2 OSTF1 OSTM1 OTUD4 OTUD6B OXR1 PABPC1 PAFAH1B1 PAICS PAIP1 PAK1IP1 PAK2 PALS1 PANK3 PAPOLA PAPOLG PARD3B PARG PARP14 PAXBP1 PBLD PBRM1 PBX3 PCF11 PCGF5 PCGF6 PCMTD1 PCNP PCYOX1 PDCD10 PDCD1LG2 PDCD4 PDCD5 PDE12 PDE1A PDE3B PDE4D PDE5A PDE8A PDHX PDIK1L PDK1 PDS5A PDS5B PDZD8 PELI1 PEX1 PEX13 PEX3 PGGT1B PGM2 PGM2L1 PHAX PHC3 PHF14 PHF20L1 PHF3 PHF6 PHLDB2 PHTF1 PHTF2 PI15 PI4K2B PIAS1 PICALM PIGA PIGK PIK3CA PIK3R1 PIKFYVE PIN4 PITPNB PJA2 PKIA PKN2 PLAGL1 PLCB4 PLCL1 PLEKHA5 PLEKHF2 PLGRKT PLOD2 PLSCR1 PM20D2 PNISR PNN PNPLA8 PNPT1 PNRC1 PNRC2 POC1B POGLUT1 POLI POLK POLR1F POLR3F POSTN POT1 PPFIBP1 PPHLN1 PPID PPIG PPIL4 PPM1A PPM1K PPP1CB PPP1R12A PPP1R21 PPP2R2A PPP2R3A PPP2R3C PPP2R5E PPP3CA PPP4R2 PPP4R3A PPTC7 PPWD1 PREPL PREX2 PRKAA1 PRKAA2 PRKACB PRKAR2B PRKCI PRKD3 PRMT3 PRNP PRP4K PRPF3 PRPF39 PRRC2C PRRX1 PRXL2C PSMA3 PSMC6 PSMD12 PSMD14 PTBP2 PTBP3 PTGER4 PTP4A1 PTP4A2 PTPN11 PTPN12 PTPN2 PTPN4 PUM1 PUM2 PUM3 PUS10 PUS3 PUS7 PWWP2A PWWP3B PYGO1 PYROXD1 QKI QSER1 QTMAN R3HDM1 RAB10 RAB11FIP2 RAB1A RAB23 RAB33B RAB3D RAB5A RAB8B RABEP1 RAD17 RAD21 RALGAPA1 RALGPS2 RANBP2 RANBP6 RAP1A RAP2C RARS2 RASA1 RASSF8 RB1 RB1CC1 RBBP8 RBIS RBL1 RBM12B RBM18 RBM25 RBM26 RBM39 RBM48 RBMS1 RBMS3 RC3H1 RC3H2 RCN2 RDH10 RDH14 RDX RECQL REEP3 REEP5 REL RELCH RELL1 REST REV3L RFC1 RFK RFTN2 RFX7 RGS5 RHOBTB3 RHOQ RIC8B RIDA RIGI RIMOC1 RINT1 RIOK3 RLF RLIG1 RLIM RMND1 RMP64 RND3 RNF125 RNF128 RNF13 RNF138 RNF139 RNF141 RNF19A RNF20 RNFT1 RORA RPAP2 RPAP3 RPF1 RPF2 RPP30 RPRD1A RPS6KA3 RPS6KB1 RRM2B RRP15 RSBN1 RSBN1L RSL24D1 RSRC1 RSRC2 RTF1 RUFY3 RWDD1 RWDD3 RWDD4 RXYLT1 RYBP RYK SACM1L SAFB2 SAMD8 SAMTOR SAV1 SBNO1 SCAMP1 SCAPER SCFD1 SCOC SCRN3 SCYL2 SDAD1 SDCCAG8 SEC24A SEC63 SECISBP2L SEL1L SEMA6D SENP5 SENP7 SEPSECS SEPTIN10 SEPTIN7 SERBP1 SESTD1 SETD2 SETX SF3B1 SGMS1 SHLD2 SHOC2 SHOX2 SHPRH SIKE1 SIRT1 SIX4 SKA2 SKIC3 SLAIN2 SLC12A2 SLC18B1 SLC25A24 SLC25A36 SLC25A40 SLC30A1 SLC30A4 SLC30A5 SLC30A6 SLC30A7 SLC30A9 SLC33A1 SLC35A1 SLC35A5 SLC35F5 SLC35G1 SLC38A2 SLC38A4 SLC39A10 SLC39A6 SLC39A8 SLC4A4 SLC4A7 SLC7A2 SLF2 SLMAP SLTM SLU7 SMAD4 SMAD5 SMARCA1 SMARCA5 SMCHD1 SMIM14 SMIM15 SMIM19 SMNDC1 SMURF2 SNAP23 SNRK SNX10 SNX13 SNX14 SNX16 SNX2 SNX24 SNX4 SNX6 SNX9 SOCS4 SOCS5 SOCS6 SOS1 SOS2 SOX6 SP3 SP4 SPAG9 SPARCL1 SPART SPAST SPOPL SPPL2A SPRED1 SPRYD7 SREK1 SRFBP1 SRP14 SRP19 SRP54 SRP9 SRPK1 SRSF10 SRSF11 SRSF5 SS18 SSB SSPN SSX2IP ST3GAL6 STAG1 STAG2 STAM2 STK17B STK26 STK3 STK38L STK39 STRBP STRN STRN3 STT3B STX2 STX7 STXBP3 STYX SUCLA2 SUCLG2 SUCO SUGT1 SUPT20H SUV39H2 SYAP1 SYF2 SYNCRIP SYNJ2BP SYTL2 TAB2 TAB3 TAF13 TAF1B TAF1D TAF2 TAF4B TAF9B TAOK1 TAOK3 TARS1 TASOR TATDN1 TAX1BP1 TBC1D12 TBC1D15 TBC1D23 TBC1D31 TBC1D8B TBK1 TBL1XR1 TBPL1 TBX18 TCEA1 TCERG1 TCF12 TDRD3 TECRL TENT2 TENT5A TERB1 TERF1 TET2 TEX30 TEX9 TFAM TGDS TGFB2 TGS1 THAP6 THOC1 THOC2 THOC7 THUMPD1 THUMPD3 TIA1 TIAL1 TIGD7 TIPARP TIPRL TLK1 TLK2 TM2D1 TM2D2 TM7SF3 TM9SF2 TM9SF3 TMA16 TMCO1 TMEM106B TMEM123 TMEM131 TMEM161B TMEM170B TMEM182 TMEM209 TMEM220 TMEM243 TMEM260 TMEM263 TMEM33 TMEM38B TMEM47 TMEM50A TMEM64 TMEM68 TMEM87A TMEM87B TMOD2 TMPO TMX3 TNKS2 TNPO1 TOGARAM1 TOM1L1 TOMM70 TOP1 TOP2B TOPBP1 TOR1AIP2 TPK1 TPM4 TPRKB TRAK2 TRAPPC13 TRAPPC6B TRAPPC8 TRIM2 TRIM23 TRIM24 TRIM33 TRIM37 TRIM55 TRIP11 TRMT10A TRMT10C TRMT11 TRMT1L TRMT5 TRMT6 TRMT61B TRNT1 TRPM7 TSEN15 TSLIG3B TSNAX TSPAN12 TSTD2 TTBK2 TTC21B TTC23 TTC27 TTC3 TTC33 TUBD1 TUT4 TUT7 TWF1 TWSG1 TXLNB TYW3 TYW5 U2SURP UBA3 UBA5 UBA6 UBASH3B UBE2H UBE2K UBE2V2 UBE2W UBE3A UBLCP1 UBR1 UBR3 UBXN2A UBXN4 UCHL5 UEVLD UFSP2 UGCG UGDH UGGT1 UGP2 UHMK1 UMAD1 UPF2 UPF3B URI1 USO1 USP1 USP14 USP15 USP24 USP25 USP34 USP37 USP38 USP47 USP48 USPL1 UTP11 UTP20 UTP23 UTP3 VAMP4 VAMP7 VBP1 VCPIP1 VCPKMT VEZF1 VGLL3 VIRMA VPS13A VPS13C VPS26A VPS36 VPS37A VPS4B VPS50 VPS54 VRK2 WAC WAPL WASHC3 WASHC4 WASL WBP4 WDR36 WDR44 WDR48 WDR53 WDR75 WDR76 WWC2 WWP1 XIAP XPA XPO1 XPOT XPR1 YAF2 YARS2 YES1 YIPF4 YIPF6 YTHDC1 YTHDC2 YTHDF3 YWHAB ZBED5 ZBTB1 ZBTB10 ZBTB11 ZBTB25 ZBTB26 ZBTB33 ZBTB35 ZBTB38 ZBTB41 ZBTB43 ZBTB44 ZC3H12C ZC3H13 ZC3H15 ZC3H8 ZC3HAV1 ZCCHC14 ZCCHC2 ZCCHC7 ZCCHC8 ZCCHC9 ZDHHC17 ZDHHC2 ZDHHC21 ZEB1 ZEB2 ZFAND1 ZFC3H1 ZFHX4 ZFP2 ZFP30 ZFP36L2 ZFP69B ZFP90 ZFR ZFYVE16 ZHX1 ZKSCAN1 ZMAT3 ZMPSTE24 ZMYM1 ZMYM4 ZMYM6 ZMYND11 ZNF12 ZNF148 ZNF184 ZNF197 ZNF248 ZNF251 ZNF277 ZNF280B ZNF280C ZNF281 ZNF283 ZNF326 ZNF507 ZNF514 ZNF527 ZNF583 ZNF596 ZNF606 ZNF638 ZNF639 ZNF644 ZNF649 ZNF654 ZNF667 ZNF84 ZNHIT6 ZNRF2 ZRANB2 ZSWIM6 ZUP1 ZWILCH

Column: 40104_2019_412_MOESM9_ESM.xlsx-T0T1_HubScores_WGCNA-Unnamed_5
Genes (42): ARID4A BCLAF1 CCAR1 CD2AP CEBPZ CIRSR CSPP1 CWC22 CWF19L2 DNAJC2 EIF5B FILIP1L GCC2 GOLGA4 KTN1 LARP7 MPHOSPH10 NEXN NFIA NSRP1 PCM1 PMS1 PPP1R3A PPP4R3B PRPF40A RESF1 ROCK2 RSF1 SAMD9 SCAF11 SEC62 SENP6 SLK SMC3 SMC6 TRDN UACA USP16 XIRP2 ZCRB1 ZNF146 ZNF25

Column: 40104_2019_412_MOESM9_ESM.xlsx-T0T1_HubScores_WGCNA-Unnamed_9
Genes (2309): A4GALT AAAS AAMP AAR2 AARS1 AARS2 ABCA3 ABCB6 ABCC1 ABCD1 ABCD4 ABCF1 ABCF3 ABCG4 ABHD1 ABHD11 ABHD12 ABHD14A ABHD16A ABHD17A ABHD8 ABL1 ABLIM2 ABR ACAD9 ACADS ACADVL ACAP1 ACE ACO2 ACOT8 ACP4 ACP6 ACRBP ACSF3 ACSS2 ACTMAP ACTN3 ACTR1A ACTR1B ACTR5 ACVRL1 ADAM15 ADAMTSL4 ADARB1 ADCK2 ADCY1 ADCY2 ADCY9 ADD1 ADGRB2 ADI1 ADISSP ADPRS ADRM1 AFAP1L1 AGAP1 AGAP3 AGPAT1 AGPAT3 AGRN AHCY AIFM1 AIMP2 AIP AJUBA AK1 AKR1A1 AKR1B1 AKR7A2 AKT1S1 AKT2 ALAD ALAS1 ALDH16A1 ALDH4A1 ALG12 ALG3 ALKBH4 ALKBH7 ALYREF AMBRA1 AMER1 AMIGO1 AMOTL1 ANAPC5 ANGEL1 ANGPTL2 ANKRD13B ANKRD52 ANO1 ANTKMT ANXA11 ANXA6 AOPEP AP1B1 AP1M1 AP1S1 AP2A1 AP2A2 AP2M1 AP2S1 AP3D1 AP3S2 AP4M1 AP5B1 AP5Z1 APBA3 APBB1 APBB3 APCDD1 APEH APEX2 APLP1 APOA1 ARAF ARAP1 ARF5 ARFGAP2 ARFRP1 ARHGAP1 ARHGDIA ARHGEF10L ARHGEF15 ARHGEF7 ARL6IP4 ARL8A ARMC5 ART1 ASB1 ASB12 ASB13 ASB2 ASB6 ASNS ASPDH ASPSCR1 ASS1 ATAD3A ATF6B ATG101 ATG2A ATG4B ATG4D ATG7 ATN1 ATOH8 ATP13A1 ATP13A2 ATP1B2 ATP2A1 ATP2A3 ATP5F1D ATP5MC1 ATP5MC2 ATP6AP1 ATP6V0A1 ATP6V0B ATP6V0D1 ATP6V1F ATP9A ATPAF2 ATRIP ATXN10 ATXN7L3 AUP1 AURKAIP1 AVPI1 AXIN1 B3GALT4 B3GAT3 B4GALNT1 B4GALT2 B4GALT3 B4GAT1 B9D2 BABAM1 BABAM2 BAD BAG6 BAHD1 BAIAP2L2 BAIAP3 BAP1 BCAM BCAP31 BCAR1 BCAS3 BCAT2 BCKDK BCL2L1 BCL2L12 BCL2L13 BCL7B BCL7C BCL9L BCR BCS1L BIN1 BLTP2 BLVRA BNIP3 BOLA1 BORCS6 BRD4 BRD9 BRF2 BRI3 BRMS1 BSCL2 BTBD2 BUD23 BUD31 BYSL C11orf68 C11orf98 C12orf43 C12orf57 C19orf25 C19orf47 C19orf53 C1QBP C1QTNF1 C1QTNF2 C1orf122 C1orf174 C1orf74 C2CD2L C2CD3 C6orf136 C8orf82 CA11 CA14 CA4 CABIN1 CABLES2 CACFD1 CACNA1S CACNB1 CACNB3 CACNG1 CACNG6 CACTIN CADM4 CALCOCO1 CAMK1 CAMK2A CAMK2B CAMK2G CAMTA2 CAND2 CANT1 CAPN1 CAPN10 CAPN2 CAPN3 CAPN5 CAPNS1 CARD19 CARM1 CARNS1 CARS1 CARS2 CASKIN2 CASQ1 CASZ1 CAV3 CC2D1A CC2D1B CCAR2 CCDC106 CCDC107 CCDC124 CCDC127 CCDC167 CCDC22 CCDC3 CCDC69 CCDC71 CCDC8 CCDC85C CCDC88C CCDC92 CCDC97 CCL14 CCM2 CCND3 CCNK CCNQ CCNY CCS CCT3 CCT5 CCT7 CD151 CD248 CD276 CD2BP2 CD320 CD63 CD81 CD82 CD93 CD99L2 CDC34 CDC37 CDC42EP1 CDC42EP2 CDH15 CDH5 CDIP1 CDIPT CDK10 CDK16 CDK2AP2 CDK3 CDK4 CDK5RAP3 CDK9 CDPF1 CDR2L CDYL CEACAM19 CELSR2 CEP164 CERCAM CERS5 CFAP410 CFD CFL1 CHCHD10 CHCHD5 CHERP CHFR CHID1 CHLSN CHMP1A CHMP2A CHMP6 CHMP7 CHPF CHRNE CHST10 CHST12 CHST15 CIAO2B CIAPIN1 CIB1 CIC CISD3 CIZ1 CKM CLCN4 CLDN7 CLEC14A CLEC16A CLEC3B CLIP2 CLN6 CLPB CLPP CLPTM1 CLPTM1L CLSTN1 CLTA CLTB CLUH CNDP2 CNKSR1 CNN1 CNNM3 CNOT11 CNPPD1 CNPY3 CNTFR COG1 COG4 COG7 COL4A2 COL6A1 COMMD4 COMMD5 COMMD9 COMT COMTD1 COPG1 COPS7A COPZ1 COPZ2 COQ4 COQ8A COQ9 CORO1B CORO2B CORO6 COX10 COX4I1 COX4I2 COX5A COX5B COX6A2 COX7A1 COX8A CPPED1 CPSF4 CRAT CREB3 CREB3L4 CRELD1 CRKL CRTC1 CRTC2 CRYL1 CSDC2 CSNK1D CSNK1G2 CSPG4 CSRP1 CSTF1 CTBP1 CTDNEP1 CTDP1 CTDSP1 CTF1 CTIF CTNNA1 CTNS CTPS2 CTSA CTSB CTSD CTSW CTTN CUEDC1 CUTA CUX1 CXXC1 CYB5R1 CYB5R3 CYBC1 CYC1 CYP21A2 CYP2S1 CZIB D2HGDH DAAM2 DAB2IP DAGLB DAXX DBN1 DBNDD2 DBNL DCAF15 DCAF7 DCAKD DCHS1 DCPS DCTN2 DCTN3 DCTPP1 DCXR DDA1 DDAH2 DDB1 DDB2 DDOST DDR1 DDRGK1 DDX19B DDX23 DDX24 DDX28 DDX31 DDX39B DDX41 DDX49 DDX51 DDX54 DDX56 DEAF1 DEDD DEF8 DELE1 DENND1A DENND2B DENND4B DENND5A DERPC DES DGAT1 DGKQ DHCR24 DHCR7 DHDDS DHRS1 DHRS11 DHRS13 DHRS3 DHRS4 DHRS7B DHRS7C DHX16 DHX32 DHX37 DHX8 DIAPH1 DIS3L2 DKC1 DLST DMAC2 DMAP1 DMWD DNAJA3 DNAJB12 DNAJB2 DNAJB6 DNAJC11 DNAJC5 DNAL4 DNASE1L1 DNM2 DNMBP DNPEP DOHH DOK5 DOLK DOT1L DPAGT1 DPH1 DPM2 DPP3 DPP9 DRAP1 DRC4 DRG1 DRG2 DTNBP1 DTX2 DUS1L DUSP22 DUSP23 DUSP28 DUSP8 DVL1 DVL2 DVL3 DXO DYNLRB1 DYRK1B DYSF ECE1 ECH1 ECHS1 ECM1 ECSIT EDC3 EDC4 EEF1A2 EEF1D EEF1G EEF2 EEFSEC EFEMP2 EFTUD2 EHD1 EHD2 EHMT2 EIF1AD EIF2B1 EIF2B2 EIF2B3 EIF2B4 EIF2B5 EIF3B EIF3D EIF3F EIF3G EIF3I EIF3L EIF4A3 EIF4EBP1 EIF4G1 EIF6 EIPR1 ELAC2 ELL ELMOD3 ELN ELOB ELOVL1 ELP5 ELP6 EMC1 EMC10 EMC9 EMILIN1 EML2 EML3 ENDOG ENG ENHO ENO1 ENO3 ENSA ENTPD6 ENTREP3 EP400 EPHA1 EPN1 EPN2 EPS15L1 ERAL1 ERBB2 ERCC2 ERGIC1 ERGIC3 ERI3 ERP29 ESAM ESRRA ESRRB ESS2 ESYT1 ESYT2 ETFB ETHE1 ETV5 EVA1B EVC EXOC2 EXOC3 EXOC7 EXOSC10 EXOSC4 EXOSC5 EXT2 EXTL3 F10 FAAH FAAP100 FADD FAF1 FAH FAM131A FAM131C FAM171A2 FAM193A FAM20C FAM219A FAM222B FAM234A FAM3A FAM50A FAM53A FAM78A FAM89B FARP1 FARSA FASTK FASTKD4 FBH1 FBL FBLN7 FBRS FBXL12 FBXL18 FBXL6 FBXO31 FBXO7 FBXW8 FCGRT FCSK FDFT1 FDXR FEM1A FGFRL1 FHIP1A FHIP2B FHL3 FHOD1 FIBP FIS1 FITM1 FIZ1 FKBP4 FKBP8 FLAD1 FLII FLNA FLOT1 FLOT2 FMC1 FMNL3 FN3K FOLR2 FOXJ2 FOXK1 FOXK2 FOXP4 FOXRED1 FPGS FRS3 FSTL3 FTSJ1 FUS FUZ FXR2 FZR1 G6PC3 GAA GABBR1 GAK GALK1 GALNT10 GALNT17 GALT GAMT GANAB GAPDH GAS6 GAS7 GATAD2A GBA1 GBF1 GBGT1 GCAT GCK GCN1 GDI1 GDI2 GDPD5 GEMIN7 GEMIN8 GET3 GFOD2 GFUS GGA1 GGT7 GHDC GID8 GINS2 GIPC1 GIT1 GLE1 GLI4 GLMP GLYCTK GMDS GMEB2 GMPPA GNA11 GNA12 GNB1L GNB2 GNL1 GNL3L GNMT GNPDA1 GOT2 GPAA1 GPANK1 GPAT4 GPATCH3 GPC1 GPC4 GPD1 GPI GPR107 GPR108 GPR137 GPR157 GPRC5C GPS1 GPS2 GPT GPX4 GRAMD1A GRB10 GRB2 GRHPR GRINA GRK2 GRK4 GRK6 GRN GRTP1 GRWD1 GSE1 GSS GSTK1 GSTZ1 GTF2F1 GTF3C1 GTF3C2 GTF3C4 GTPBP1 GTPBP2 GTPBP3 GTPBP4 GUK1 GYS1 H2AJ H6PD HABP4 HAGHL HARS1 HAUS7 HAX1 HCFC1R1 HCN2 HDAC11 HDAC3 HDAC5 HDAC6 HDGF HDGFL2 HDHD5 HECTD3 HEMK1 HES4 HEYL HGH1 HGS HID1 HIF1AN HIGD2A HIP1R HIRA HM13 HMBS HMCES HMG20B HMGA1 HMGXB3 HMOX2 HOXC10 HOXC11 HOXD9 HPCAL1 HR HRAS HRC HS1BP3 HS6ST1 HSD11B1L HSD17B10 HSD17B8 HSD3B7 HSF1 HSPA12B HSPB1 HSPB6 HSPBP1 HTRA1 HTT HUWE1 HYAL1 HYI IAH1 IBA57 IDH2 IDH3G IDUA IFFO1 IGFBP2 IGSF8 IL17D IL17RA IL4R ILF3 ILK ILKAP ILRUN IMP4 INO80E INPP5K INPPL1 INSYN1 INTS1 INTS11 INTS15 INTS3 INTS5 INTS9 IP6K1 IPO13 IPO4 IPO9 IQSEC1 IRAK1 IRF2BP1 IRF3 IRF7 IRGQ ISCU ISG20L2 ISLR ISOC2 ITGA10 ITGA7 ITGB4 ITGB5 ITIH5 ITM2C ITPK1 ITPKC ITPRIP IVD JPT1 JPT2 JUP KANK2 KANK3 KAT7 KAT8 KATNB1 KCNAB3 KCTD13 KCTD2 KCTD21 KCTD5 KDM4B KDM8 KEAP1 KHK KHSRP KIAA0513 KIAA2013 KIF1C KIF3C KLC4 KLF16 KLHDC3 KLHDC4 KLHDC8B KLHL22 KLHL26 KLHL36 KMT2B KMT5C KNOP1 KPTN KRI1 KRT8 KRTCAP2 KY L3MBTL2 LAMB2 LAMP1 LAMTOR1 LAMTOR4 LAPTM4B LARS2 LASP1 LDB3 LDHD LEMD2 LENG1 LETM1 LGALS1 LHPP LIG1 LIG3 LIMK1 LIN7B LINGO1 LMAN2 LMAN2L LMBR1L LMF1 LMF2 LMNA LMOD1 LONP1 LONP2 LPCAT3 LPCAT4 LPIN3 LRCH4 LRFN3 LRFN4 LRP10 LRP3 LRPAP1 LRRC14 LRRC20 LRRC41 LRRC47 LRRC59 LRRC8A LRSAM1 LRWD1 LSM14B LSM2 LSM4 LSM7 LTBP3 LTBP4 LTBR LYNX1 LYPLA2 LZTR1 LZTS1 LZTS2 LZTS3 MACROD1 MAD1L1 MAD2L2 MAEA MAFG MAGED1 MAGIX MAMSTR MAN2A2 MAP1LC3A MAP1S MAP2K2 MAP2K5 MAP2K7 MAP3K10 MAP3K11 MAP3K3 MAP7D1 MAPK1 MAPK11 MAPK12 MAPK3 MAPK7 MAPK8IP1 MAPK8IP3 MAPKAPK2 MAPKAPK3 MAPKBP1 MAPRE3 MAPT MARCHF2 MARCHF9 MARK2 MARK4 MAST2 MAZ MBD3 MBD6 MBOAT7 MBTPS1 MCAT MCM7 MCOLN1 MCRIP1 MCRIP2 MCRS1 MDC1 MDH2 ME3 MEA1 MECP2 MED12 MED16 MED22 MED24 MED25 MED27 MED8 MED9 MEF2B MEF2D MEGF8 MEIS3 MEN1 MEPCE MESD METTL13 METTL22 METTL23 METTL25B METTL26 MFGE8 MFN2 MFRP MFSD11 MGAT1 MGAT4B MGLL MGMT MGRN1 MGST3 MIB2 MICAL2 MICAL3 MICALL1 MICOS13 MICU1 MIEF2 MIEN1 MIER2 MIF MIF4GD MINDY1 MINK1 MKNK2 MLF2 MLLT1 MLST8 MLX MLXIP MMACHC MMP28 MMS19 MOB2 MOB3A MOGS MON1A MOSPD3 MPI MPP1 MPRIP MPV17L2 MRGPRF MRI1 MROH1 MRPL10 MRPL11 MRPL12 MRPL16 MRPL17 MRPL18 MRPL2 MRPL24 MRPL27 MRPL28 MRPL36 MRPL37 MRPL38 MRPL4 MRPL40 MRPL45 MRPL52 MRPL54 MRPL58 MRPS11 MRPS12 MRPS18A MRPS18B MRPS21 MRPS23 MRPS25 MRPS26 MRPS27 MRPS34 MRPS7 MSN MSRB1 MSTO1 MTA2 MTCH1 MTG1 MTHFR MTMR14 MTOR MTSS2 MTX1 MUL1 MUS81 MVB12A MVB12B MVD MVK MVP MXD4 MYADML2 MYBBP1A MYBPC2 MYBPH MYDGF MYG1 MYH14 MYL11 MYL9 MYLK2 MYO18B MYO1C MYO1D MYORG MYOZ1 MYOZ3 MYPOP MZF1 NAA10 NAA60 NABP2 NALF2 NAP1L4 NAPA NARF NAT10 NAXD NAXE NBAS NCAPH2 NCDN NCKIPSD NCLN NCOR2 NCSTN NDRG2 NDST1 NDUFA10 NDUFA11 NDUFA13 NDUFA2 NDUFA8 NDUFA9 NDUFAF3 NDUFB10 NDUFB11 NDUFB7 NDUFB8 NDUFS2 NDUFS3 NDUFS8 NDUFV1 NEDD8 NELFA NELFCD NELFE NENF NEU1 NEURL1 NEURL2 NF2 NFATC1 NFIX NFKB2 NFKBIB NFKBIL1 NFRKB NFYC NHEJ1 NHERF1 NHERF2 NIBAN2 NISCH NME2 NMRAL1 NMT1 NOC2L NOC4L NOL3 NOP14 NOP53 NOP9 NOS3 NOSIP NOTCH3 NOVA2 NPLOC4 NPR1 NPRL3 NQO2 NR1D1 NR1H2 NR1H3 NR2F6 NRBP1 NRM NSD2 NSDHL NSFL1C NSMCE1 NT5DC2 NT5M NTAN1 NTHL1 NTMT1 NTPCR NUBP1 NUCB1 NUDCD3 NUDT1 NUMA1 NUP188 NUP214 NUP85 NUP93 NUP98 NUTF2 NXN NXT1 OAZ1 OBSL1 OCEL1 OGDH OGFOD2 OGFR OPLAH ORAI1 ORMDL3 OS9 OSBP OSBPL2 OSBPL5 OSGEP OTUB1 OTUD5 OXA1L OXLD1 P2RY2 P3H3 P3H4 P4HB P4HTM PACS1 PACSIN3 PAK4 PALLD PALM PAM16 PANK4 PARD6A PARK7 PARS2 PARVB PBX2 PBXIP1 PC PCBP1 PCBP2 PCBP4 PCCB PCDH1 PCDH12 PCDHGA4 PCDHGB5 PCED1A PCGF2 PCID2 PCIF1 PCNX3 PCOLCE PCSK7 PCYT2 PDCD11 PDCD6 PDE4A PDGFB PDGFRB PDK2 PDLIM4 PDLIM7 PDXK PDZD11 PEDS1 PEF1 PELI3 PELP1 PEPD PES1 PET100 PEX14 PEX16 PEX6 PFKFB4 PFKL PFKP PFN1 PGAM2 PGAM5 PGAP2 PGLS PGM1 PGM5 PGP PGS1 PHACTR2 PHB1 PHB2 PHC1 PHC2 PHETA1 PHF2 PHF5A PHLDB1 PHRF1 PI4KA PI4KB PIAS3 PICK1 PIDD1 PIGL PIGQ PIGS PIGT PIGU PIH1D1 PIN1 PINK1 PIP4K2B PIP5K1C PITPNA PITPNM1 PITPNM2 PJA1 PKD1 PKN1 PKNOX2 PLA2G6 PLBD2 PLCD4 PLD3 PLEC PLEKHA4 PLEKHM2 PLIN3 PLIN4 PLOD1 PLOD3 PLP2 PLPP7 PLSCR3 PLVAP PLXNA1 PLXNB1 PLXND1 PMP22 PMVK PNKD PNKP PNPLA2 PNPLA6 POC1A PODXL2 POLD1 POLD2 POLDIP2 POLDIP3 POLG POLL POLR1A POLR1D POLR2A POLR2C POLR2E POLR2F POLR2I POLR3D POLR3K POLRMT POMGNT1 POMGNT2 POMT1 POMT2 POP4 POP7 POR PPARD PPIB PPIL2 PPM1F PPM1G PPME1 PPOX PPP1CA PPP1R11 PPP1R12B PPP1R12C PPP1R14A PPP1R14B PPP1R18 PPP1R1A PPP1R35 PPP1R37 PPP1R3F PPP2R1A PPP2R5D PPP4C PPP5C PPP6R1 PPP6R2 PPT2 PQBP1 PRADC1 PRCC PRDX2 PRDX5 PRDX6 PREB PRELP PREP PRICKLE3 PRKAB1 PRKACA PRKCSH PRMT1 PRMT2IP PRMT5 PRMT7 PROB1 PRPF19 PRPF31 PRPF6 PRPF8 PRPSAP1 PRR14 PRRC2A PRRT3 PRX PSAP PSEN2 PSKH1 PSMA7 PSMB1 PSMB4 PSMC3 PSMC4 PSMC5 PSMD13 PSMD3 PSMD4 PSMD8 PSME1 PSME3 PSMF1 PSMG3 PSMG4 PTDSS1 PTDSS2 PTGES2 PTGR3 PTK2 PTOV1 PTP4A3 PTPN23 PTPRU PTRH1 PTTG1IP PUF60 PWWP2B PXDN PYGM QPCTL QSOX1 QTGAL R3HDM4 RAB11B RAB11FIP3 RAB1B RAB3A RAB3IL1 RAB40C RAB43 RAB5C RAB7A RABEP2 RABGGTA RAC1 RAC3 RACK1 RAD23A RAD54L RAD9A RAF1 RALGAPA2 RALY RAMP1 RAMP2 RANBP10 RANBP3 RANGAP1 RANGRF RAPGEF1 RARA RARG RARRES2 RBCK1 RBM10 RBM14 RBM22 RBM23 RBM38 RBM42 RBPMS RBPMS2 RCC1L RCE1 RDH13 RECQL5 RELA REM1 RER1 RETREG2 RETREG3 REXO1 REXO4 RFC2 RFNG RFX1 RFXANK RGL2 RGMA RGP1 RGS12 RHBDD2 RHBDD3 RHBDF1 RHBDL1 RHOC RIC8A RILPL1 RING1 RIPOR1 RNASEH2A RNASEH2C RNASEK RND2 RNF10 RNF121 RNF123 RNF126 RNF135 RNF157 RNF166 RNF181 RNF187 RNF220 RNF25 RNF26 RNF40 RNF5 RNH1 RNPEPL1 RNPS1 ROGDI ROM1 ROMO1 RPAP1 RPH3AL RPL10 RPL13 RPL18 RPL19 RPL28 RPL29 RPL35 RPL3L RPL7A RPLP0 RPLP2 RPN1 RPP21 RPP25L RPS11 RPS13 RPS15 RPS16 RPS2 RPS20 RPS21 RPS23 RPS27 RPS28 RPS3 RPS5 RPS6KA2 RPS6KA4 RPS6KB2 RPS8 RPS9 RPTOR RPUSD3 RPUSD4 RRAGA RRAS RRP1 RRP12 RRP1B RRP36 RRP7A RRP8 RRP9 RTCB RTF2 RTKN RTN2 RTN4RL2 RUNDC1 RUNDC3A RUSF1 RUVBL1 RUVBL2 RXRA RXRB SAC3D1 SACK1H SAE1 SAMD11 SAMD4B SAMM50 SAP18 SAP30BP SART1 SAYSD1 SBF1 SCAF1 SCAMP3 SCAMP4 SCAMP5 SCAP SCARA3 SCARB1 SCFD2 SCLY SCMH1 SCN1B SCN4A SCNM1 SCO2 SCRN2 SCYL1 SDC3 SDF4 SDR39U1 SEC13 SEC24C SEC31A SEC31B SEC61A2 SELENOH SELENON SELENOO SEMA3F SEMA4D SEMA6B SEMA6C SEPHS1 SEPTIN1 SEPTIN9 SERF2 SERHL2 SERINC2 SERPINB9 SERPINF1 SERPING1 SERTAD1 SESN2 SETD1A SETD3 SF3A1 SF3B2 SF3B3 SF3B4 SGCA SGF29 SGSM3 SGTA SH2B1 SH2B2 SH3BGRL3 SH3BP5L SH3GLB2 SH3RF3 SHC1 SHF SHFL SHISA4 SHISA5 SHKBP1 SHMT1 SHMT2 SHROOM1 SIAH2 SIDT2 SIGMAR1 SIL1 SIN3B SIPA1 SIRT2 SIRT5 SIRT6 SIX2 SKI SKIC2 SLC10A3 SLC16A5 SLC22A17 SLC22A23 SLC25A19 SLC25A28 SLC25A3 SLC25A38 SLC25A39 SLC26A11 SLC26A6 SLC27A4 SLC29A1 SLC2A4 SLC2A4RG SLC2A8 SLC35A2 SLC35A4 SLC35C1 SLC35F6 SLC35H1 SLC37A1 SLC37A4 SLC38A10 SLC38A12 SLC39A1 SLC3A2 SLC41A1 SLC41A3 SLC44A2 SLC48A1 SLC4A2 SLC5A6 SLC61A1 SLC66A2 SLC68A1 SLC6A8 SLC75A1 SLC7A1 SLC7A10 SLC7A5 SLC9A1 SLIT3 SMAP2 SMARCA4 SMARCB1 SMARCD1 SMARCD3 SMCR8 SMG5 SMG6 SMG9 SMO SMOX SMPD1 SMPD3 SMPD4 SMPDL3B SMTN SMYD1 SMYD3 SMYD5 SND1 SNRNP200 SNRPA SNRPB SNRPC SNRPD2 SNU13 SNUPN SNX12 SNX17 SNX21 SNX29 SORBS3 SPARC SPATA20 SPG7 SPHK2 SPNS1 SPOCK2 SPOUT1 SPPL2B SPPL3 SPR SPRYD3 SPRYD4 SPSB3 SPTB SREBF2 SRF SRL SRM SRP68 SRPK3 SRPRA SRRM2 SSBP3 SSC5D SSR2 SSR4 SSU72 ST3GAL1 ST3GAL2 ST3GAL3 ST6GALNAC4 STAC3 STARD10 STARD3 STAT5A STAT5B STEEP1 STIM1 STIP1 STK11 STK11IP STK16 STK24 STK25 STK40 STOML2 STRN4 STUB1 STX10 STX4 STYXL1 SUCLG1 SUFU SUGP1 SULT1A3 SUMO3 SUN2 SUOX SUPT5H SUPT6H SURF4 SUV39H1 SWSAP1 SYMPK SYN1 SYNGR1 SYNPO SYPL2 SYT12 SYVN1 SZRD1 SZT2 TAB1 TADA3 TAF10 TAF6 TAF6L TAGLN TALDO1 TAOK2 TARBP2 TARS2 TAS1R1 TAX1BP3 TBC1D10B TBC1D13 TBC1D17 TBC1D22A TBC1D25 TBC1D7 TBC1D9B TBCB TBCD TBKBP1 TBL3 TBX1 TBXA2R TCEA3 TCF25 TCN2 TCOF1 TCTA TDP1 TEAD2 TEAD3 TEAD4 TEDC2 TEF TELO2 TEPSIN TESK1 TEX264 TFE3 TFEB TFIP11 TFPT TGFB1I1 TGFBRAP1 TGIF2-RAB5IF TGM2 THAP11 THAP3 THAP4 THOC3 THOC5 THOP1 THRA THTPA THYN1 TIE1 TIGD5 TIMM10 TIMM17A TIMM17B TIMM29 TIMM50 TJAP1 TK1 TKFC TLE2 TLE5 TLN1 TLN2 TM9SF4 TMCO6 TMED4 TMED9 TMEM101 TMEM109 TMEM11 TMEM132A TMEM134 TMEM143 TMEM147 TMEM150A TMEM160 TMEM161A TMEM175 TMEM184A TMEM185A TMEM208 TMEM214 TMEM222 TMEM223 TMEM248 TMEM258 TMEM259 TMEM266 TMEM38A TMEM43 TMEM52 TMEM53 TMEM63B TMEM88 TMEM9 TMEM94 TMEM97 TMOD4 TMT1B TMUB1 TMUB2 TMX2 TNFRSF1A TNFSF12 TNFSF13 TNIP1 TNNI2 TNS1 TOLLIP TOMM34 TOMM40 TOP3A TOR1A TP53 TP53I11 TP53I13 TP53RK TPD52L2 TPGS1 TPI1 TPP1 TPRA1 TPRG1L TRABD TRAF4 TRAF7 TRAP1 TRAPPC14 TRAPPC2L TRAPPC3 TRAPPC4 TRAPPC5 TRAPPC9 TRIM11 TRIM26 TRIM28 TRIM3 TRIM66 TRIM72 TRIOBP TRIP10 TRIP6 TRIR TRMT1 TRMT112 TRMT2A TRMU TRPC4AP TRPM4 TSC2 TSC22D4 TSEN34 TSEN54 TSLIG3C TSPAN10 TSPAN11 TSPAN14 TSPAN17 TSPAN33 TSPAN4 TSPAN9 TSPOAP1 TSR3 TSSC4 TSSK4 TST TTC19 TTC9B TTI1 TTLL1 TTLL12 TTLL4 TUBA1B TUBA4A TUBA8 TUBB1 TUBG1 TUBGCP2 TUBGCP6 TUFM TWF2 TXN2 TXNRD2 TYRO3 TYSND1 U2AF2 UBA1 UBAC2 UBALD1 UBALD2 UBAP2 UBAP2L UBB UBE2D4 UBE2G2 UBE2J2 UBE2L6 UBE2M UBE2O UBE2QL1 UBE2S UBE3B UBE3C UBFD1 UBL7 UBOX5 UBQLN4 UBR4 UBTD1 UBTF UBXN1 UBXN6 UCK1 ULK1 UNC119 UNC45A UNC45B UNC5A UQCC3 UQCC4 UQCC5 UQCRC1 URGCP URM1 UROD USE1 USF2 USHBP1 USP10 USP11 USP19 USP21 USP22 USP39 USP4 USP5 VARS1 VASP VAT1 VCP VIPAS39 VKORC1 VOPP1 VPS11 VPS16 VPS18 VPS25 VPS26B VPS26C VPS28 VPS37C VPS37D VPS51 VPS52 VPS53 VPS9D1 VRK3 VSIR VWA1 VWA7 VWF WARS1 WASHC1 WBP2 WDFY2 WDR1 WDR13 WDR18 WDR24 WDR25 WDR46 WDR5 WDR54 WDR55 WDR77 WDR83 WDR83OS WDR91 WDTC1 WFIKKN1 WIPI2 WNK2 WNT5B WRAP53 WRAP73 WRNIP1 WSCD1 WWP2 XAB2 XPNPEP1 XPO4 XPO5 XRCC1 XRCC6 YARS1 YBX2 YIF1A YIF1B YIPF2 YIPF3 YJU2 YJU2B YTHDF1 ZBED4 ZBTB17 ZBTB22 ZBTB47 ZBTB48 ZBTB7B ZBTB7C ZC3H18 ZC3H3 ZC3H7B ZC3HC1 ZDHHC14 ZDHHC16 ZDHHC18 ZDHHC7 ZDHHC8 ZDHHC9 ZER1 ZFAND2B ZFAT ZFP64 ZFPL1 ZFTRAF1 ZFYVE1 ZFYVE26 ZFYVE27 ZFYVE28 ZMAT5 ZMIZ2 ZNF18 ZNF205 ZNF282 ZNF319 ZNF335 ZNF358 ZNF362 ZNF384 ZNF408 ZNF428 ZNF444 ZNF48 ZNF511 ZNF512B ZNF524 ZNF526 ZNF584 ZNF592 ZNF598 ZNF629 ZNF646 ZNF687 ZNF688 ZNF703 ZNF710 ZNF768 ZNF777 ZNF783 ZNF784 ZNF787 ZNF821 ZNF862 ZNF865 ZNHIT1 ZNHIT2 ZNRD2 ZSCAN2 ZSWIM8 ZXDC ZYX ZZEF1

Column: 40104_2019_412_MOESM9_ESM.xlsx-T0T1_HubScores_WGCNA-Unnamed_13
Genes (283): ACAA2 ACAD11 ACCSL ACIN1 ACOT9 ADH5 AGK AKR1C2 ALDH2 ALG5 ALKBH1 ALS2 AMFR APEX1 APOO AQP11 ARIH2 ARL8B ARPC5L ASB8 ASCC1 ATMIN ATP5F1C ATP5PO ATP6V1B2 ATP6V1D ATP6V1E1 BLMH BNIP1 BRK1 BTF3 BTRC BZW2 C2orf42 C2orf68 C9orf78 CCDC28A CCNDBP1 CCT4 CDIN1 CDK2AP1 CEP192 CHCHD1 CHTOP CLNS1A CLYBL CMTR1 CNOT1 COMMD1 COMMD3 COPS4 COQ2 CRK CTDSP2 CTNNB1 CUL4A CWF19L1 DAP3 DCAF12 DERL2 DYM DYNLL2 EAF1 ECD EIF4E2 EIF4EBP2 EIF4H ELAVL1 ELP3 EMC3 EPDR1 ERCC3 ETFDH EXOC4 EYA3 FABP5 FAM162A FAM32A FBXO9 FH FOCAD FRMD3 GDE1 GHITM GMPS GNPAT GPBP1L1 GPD2 GPN1 GTF3A HARS2 HAUS8 HIBADH HMG20A HMGN2 HSBP1 IFT38 IFT46 ILF2 INTS7 IPO5 IPPK ISCA2 IST1 ITGB1BP1 JOSD1 KCNMA1 KDM1A KIF13A KLHDC2 LAPTM4A LARP1 LAS1L LDAF1 LTA4H MAIP1 MANF MAP1LC3B MAP3K4 MAPK14 MAPRE2 MDH1 MED28 MED7 METAP1 METAP1D METTL6 MFAP1 MORF4L1 MRPL13 MRPL22 MRPL44 MRPL9 MRPS15 MRPS22 MRPS33 MRPS5 MRRF MSL3 MTO1 MYL12A NAPG NBR1 NDUFB6 NDUFV2 NEK9 NFATC3 NFE2L1 NFKB1 NIT2 NOL9 NOLC1 NONO NRF1 NUDT13 NUDT3 NUP160 NUP37 OAZ2 OSER1 OXSM PARD3 PDE4DIP PDLIM3 PEX2 PFDN1 PGK1 PIGC PITHD1 PLEKHB2 PMPCB POGLUT2 POLR1E POLR2B PPA2 PPP1R8 PRDX3 PRKRA PRPF38A PSEN1 PSMA4 PSMA5 PSMC1 PSMC2 PSMD11 PSMD6 PTCD3 PTGES3L PWP1 QRICH1 QRSL1 RAD52 RASSF3 RBM17 RCAN2 REPS1 RFC5 RNF114 RNF14 RNF41 RPIA RPL4 RPL7 RPL7L1 RPRD1B RPS12 RPS4X RPS6 RRAGB RRM1 SAAL1 SAP30L SARAF SCAF4 SDHD SECISBP2 SELENOF SELENOS SERINC3 SF3A3 SFSWAP SH3BGR SH3YL1 SLC25A12 SLC26A2 SLC35E1 SLC9A6 SLN SMG7 SMPX SOD1 SRSF3 SRSF9 SS18L2 SSR3 STAM STRAP SUDS3 SUPT4H1 SUPT7L SUPV3L1 TAF11 TAF12 TBX6 TCP1 TIGD2 TIMM8B TLCD1 TM2D3 TMBIM6 TMEM117 TMEM192 TMEM39A TMEM70 TNPO3 TOMM20 TOMM7 TRMT2B TSR1 TSR2 TTC1 TXNL4A UBE2D2 UBE2R2 UBE2V1 UQCC1 UQCC6 UQCRC2 UQCRFS1 UTP18 UTP25 UXS1 VDAC3 XPO7 XRN2 YBX1 ZCCHC17 ZFAND5 ZKSCAN5 ZNF207 ZNF410 ZNF641 ZNF789
